Paper: PMC3751779
Source: Rummagene, which extracts columns of genes from supplementary tables. Genes are given as human symbols even where the study used another organism, and not in the table's order.

Column: 1471-2164-14-567-S1.xls-Sheet1-Gene; 1471-2164-14-567-S3.xls-Sheet1-Gene
Caption: More than one thousand genes (Additional file **1**)  Additional file 1: Table S1ANOVA results of differentially expressed genes during hibernation. Probe ID indicates the probe ID on the microarray. Gene indicates the annotation of probes in the human gene symbol. ANOVA p indicates p-values of ANOVA between post-reproduction (P), torpor (T), and arousal episodes (A). The 4th column showes q-values of ANOVA p-values after multiple test correction. The 5th-7th columns show log2 transformed signals in A, P, and T states, respectively. The 8-10th columns show log2 fold-changes (LFC) between each pair of states. The 11-13th columns show Tukey’s honestly significant difference test p-value between each pair of states. The rows were ranked in the order of the q-value  Click here for file
Genes (1264): TBCD, RPL27A, DNAJC18, RBP5, HSD3B7, COIL, SLC16A12, COQ8A, NDUFA11, KMO, SRR, CHCHD1, PPP1CB, G6PD, LAMP2, JCHAIN, COX11, ARMC8, AOX1, NFX1, USP30, MESD, MECR, CIDEB, HEATR3, HACL2, MYL4, CTDNEP1, C9orf85, HADH, SPRING1, AGO1, GNG5, CFI, OSGEPL1, RPL27, RAB6A, FARSB, MAP1A, AIMP1, A2M, ARPC4, EIF3E, STX10, PHF23, GFUS, CYP1A2, ANAPC16, HDAC6, NDUFB5, ARID4A, FAM171A1, WBP11, GNAT1, ETFDH, LOC728392, ATP5F1E, RNLS, ANGPTL3, NHERF1, GPAT4, LIPA, RAD21, OR2T4, UGT1A9, IMP4, GNAS, BLZF1, DNAJC24, PTPN9, SCHIP1, CD27, PDE12, SLC37A4, FBL, FAM114A1, ARL3, GPAM, RUFY1, LYNX1, SDCBP, ST7L, IBTK, HSD3B1, ABCG5, TUBG2, ADTRP, DYNLL1, RAB3C, GINM1, GSTM4, ZDHHC4, HMGN2, RPL41, KLF13, FSAF1, TFB2M, ENTR1, QSOX2, BBOX1, AKR7A3, ABCE1, RPL10A, GSTA5, TRAPPC6B, PUM1, CAMK2D, THRSP, UFL1, TSR1, CSNK1D, FCGR3A, PPP3R1, NSRP1, AK3, ARAF, EGR1, SSB, FOXO3, KANSL2, EI24, ACAT2, PTGES3, AMACR, CCNDBP1, RPL7L1, MRPL47, CTTNBP2, SIGMAR1, TIMM9, LYRM2, DPY30, ATP5MC2, MYL7, SULT1A1, CHKB, DHFR, CUX1, WWP1, TRAF3IP3, SERPINF1, ITSN2, AARSD1, PPM1G, METTL25, SPOPL, IL1RN, CFDP1, FITM1, ATAD1, ZC3H15, ERP44, TBC1D22A, HSD11B1, TPPP3, SRRD, PRXL2B, SLC35B1, SLCO1A2, LRRC45, IGFBP6, TMEM8B, ANK1, ZNF263, LETMD1, CST3, MMGT1, CDIN1, EMC4, INSIG1, TSC22D3, NONO, EPHX2, CSNK2B, ATXN10, ST3GAL6, MRPS11, ANAPC4, PITHD1, COG6, MRPS25, DERL2, PPP1R3C, ABCC9, EHHADH, TRMT10C, PHB2, TEFM, LAPTM5, MIA3, GPATCH8, RPL18A, HSPA12A, TTC32, SRRM1, STK17A, PON1, SLMAP, HM13, EMC9, NDUFS2, TOPBP1, CBR1, LPAR6, PNPLA2, ZNF385B, MSL2, SORD, RPL9, PRDX3, STX8, ANTXR2, CELSR2, JAGN1, FEM1B, PANK3, FDPS, HRC, CCT5, HSD3B2, ARMC1, PSMB6, CHD9, ALDOA, CCDC127, DENR, AIG1, CHPF, EIF4B, EAF2, TMEM87B, LNX1, TOMM34, EPHX1, SF3B1, SPCS1, PEX13, HNRNPDL, LONP2, RDH13, PRR13, POLD2, PMS1, TMEM184C, MGST1, SERPINA7, PTGR1, HEBP2, SLC27A5, THRAP3, MMUT, TTLL11, GCNT2, HNRNPH2, WDR26, MLYCD, COG8, PCOLCE, MEGF9, PCDHA4, CCDC28A, SETD3, SUN1, YWHAZ, PHYHD1, FAHD1, UGT1A7, RPS6KB1, PCP4L1, ZNF800, ALDH7A1, APOC2, PRXL2A, CCDC59, FAN1, PDLIM7, EEF1E1, ANKRD40, HMGCS1, SLC3A2, INIP, GPR151, PDCD5, EPC2, PPP6R3, ZNF606, SCAF11, POLR2G, DCUN1D1, MANBAL, SLC33A2, NSFL1C, CERS2, MBL2, GADD45GIP1, RPS6, SMC3, POLR2E, CALU, TMEM205, GLUL, GNAI2, ASGR2, CISD1, ZNF664, COBLL1, NDRG4, LUC7L3, TPPP, PEX11B, ALX3, KIAA1549, AIFM3, CALML4, SCAF8, ABCC4, ECI1, SLC66A2, CLPB, AKR1B10, SRP14, HADHB, GGPS1, PEX5, COPS2, ABHD11, TUSC2, TLK2, MOV10, HIGD2A, ERBB2, PPP1R10, APBB3, TTC4, SMARCD3, PRODH, SCN1B, UBXN6, MKLN1, TOMM5, MINDY2, SRD5A2, IMMT, MYO18A, STAM, NIPSNAP1, NRG1, TMEM147, NPM1, UGT2B7, UQCRC2, TYRO3, HIBCH, TEF, SCYL1, HERPUD1, FABP1, ABAT, LPIN2, COL12A1, HMGCL, SLCO1B3, PDK2, CLTA, MTCH1, KCTD8, RPA2, C18orf32, CTSZ, SGSM2, RCHY1, SDHA, ENO1, MRPL23, KNG1, FIS1, VAMP8, SRA1, SLC25A13, FXYD3, BSCL2, TRIM28, PPP1R12B, RTL8C, COMMD7, BEX5, FMO4, ACADL, TM2D1, ACTR6, FLAD1, DBI, SND1, FAIM2, KIF22, EMG1, SPAG5, COXFA4L2, GOT2, HSBP1, MT1E, ANXA7, SDHD, VPS54, GUCY2D, MBD2, ABCB11, GATB, NDUFB6, RIPOR1, NDUFC1, RANBP1, DRG1, NDUFA5, VAPA, REV1, PHKG1, PTEN, GAL3ST3, GLYAT, GFOD2, ANO4, SYTL3, MTSS1, CAPZA2, CRK, GRN, DIAPH3, GLOD4, ACAD10, RPL12, ILF3, KLHL41, KAT7, SRP19, PRG4, APLP1, BPTF, NMD3, PLAAT2, PARPBP, YWHAQ, EIF1AX, ESS2, DYNC1I1, AZGP1, FUCA2, MAP3K20, ACAT1, RPL23A, NFYB, ARHGAP21, CAV1, BICD2, UPRT, RPL3, CLIC4, GPS2, DPCD, PPME1, DDX47, PDE1C, IFT46, TRAM1, DTD1, YIF1A, DYRK2, CD302, PPIA, MFSD1, HSPA8, NKIRAS1, TCERG1L, LAMTOR5, FETUB, RMND1, BHMT, HMOX1, NDRG3, ZNF540, MAGOHB, MSANTD4, ADSS1, TMEM255B, ZZZ3, FUBP1, PRICKLE4, LNPEP, BTBD3, PAQR9, BRF1, TALDO1, PCK1, PTGDS, MAEA, ELMO1, GSTT2, NPPA, UROD, TRAPPC2L, CCDC124, MFF, HSP90AB1, MPDZ, CES3, RGN, BPHL, FAM8A1, OGN, PRKCSH, ARHGDIB, TM4SF4, SSNA1, NAA35, TNKS, IL6ST, AIM2, RNF123, TOR3A, G3BP1, CSE1L, KLHDC3, AGFG1, EIF4A1, RPS15A, STK39, REPS2, LSM14B, DHDH, FBXW7, CYP2E1, ACSL5, SRSF1, RBM42, UBL4A, SMAD5, GOLGB1, SPTBN1, GYG1, ECHDC2, CHIA, ABCA3, CRLS1, SCYL2, CHCHD7, MTHFD1, SCG5, PSMB5, GLCCI1, ALDH2, CYP2A13, MARCHF5, IRF6, ADH4, RPL22, NDUFB9, POT1, DPYS, PRADC1, SERPINB6, NUDT4, FAM114A2, PIGY, ENPP2, DNAJA4, CPB2, ACSF2, SLC24A2, UBR4, UCP2, ADCY10, THRA, BAZ1B, MYG1, NDUFV1, CDK13, SON, ACTA1, DHRS7, GAS1, PIK3C2A, RIT1, YIPF4, TARDBP, ITIH1, IDO2, FASN, PHYH, MCCC1, PAFAH1B2, USP15, UHRF2, MICU3, SAMM50, APOB, PKP2, RPL38, FAH, TYW5, RIMS2, FMO5, PIAS1, SSPN, YPEL5, PPCS, CA2, UBIAD1, GSTA3, ACAD11, S100A4, DAD1, PPP2R1A, CSNK1A1, STOML1, TPD52L1, PPP2R2A, PNPLA8, JPT1, RHBDD3, ACADSB, ENC1, PTER, PRRX1, SYT4, DDHD1, QKI, PSMD13, TM6SF1, CFAP68, GSTM1, SEMA4D, MBD1, DDN, RELN, BORA, DPYSL2, AP3B2, BORCS7, KLF10, HAO1, PLS3, CYP2C9, GATA4, SLAMF9, ROMO1, EBP, RTCB, SF3A3, TXLNA, SLC6A1, GTF3C6, PJA1, HPF1, ADPRHL1, NOP56, CTSC, UGT1A6, C3, PFKP, ZFYVE21, ERCC8, SLC30A6, GPATCH1, SMOC1, DES, RBM4, CXCL12, RNF2, TMEM53, PABPC1, MRPS2, CNPY3, TMEM106B, ATP6V0B, G6PC1, CMC2, AUP1, NUBP2, FKBP8, ANXA5, B3GAT3, SUPT5H, ATOX1, C18orf21, HOOK1, MARK2, KLF9, PREB, AMZ2, SMC5, ELOVL6, ASS1, SF3B2, TRPM7, RIDA, FGF12, KIAA0232, SLITRK2, MAOB, INSIG2, MGAT2, ADSL, HEXB, TCIM, PIGP, FLT1, FGFR1OP2, PRELID3A, ERMARD, ITCH, TMEM87A, DNAJB4, KYNU, MSMO1, VLDLR, ASB12, CIRBP, MIA2, COPG2, CDC50A, MAT2A, LYZ, FHL2, FABP4, WDFY3, KCMF1, KDM3A, COPS5, LACTB2, RBM5, HECTD1, UBE2I, AGPAT3, GAP43, ATG101, DDX5, RPL10, TPP2, EIF4G2, PSMF1, RPL36A, CDH8, BRMS1L, FAM120A, PRCC, RPL30, GPT, CYP3A5, NEK2, A1CF, MDH1, ITM2B, ABCG2, HSD17B12, MSRA, EAPP, KDM2B, NFKBIA, ZBTB16, VDAC1, NUGGC, PDCD4, VBP1, PCSK6, PAH, MRPL52, ENOX1, HNRNPLL, HSD17B11, KBTBD2, TPST1, DCTN1, GALM, ZNF512, PRPSAP1, MRPS14, CARHSP1, CKS1B, VMA22, UNC13C, GOLGA5, UBE2R2, TPR, CWC27, P4HTM, XRN1, CAMSAP2, PSME4, EPS15L1, GLMP, TTR, KCNA4, ASB15, DCN, TMEM14A, SYF2, ATP5F1D, GSTK1, SQOR, ACLY, WNK1, OXCT1, NADSYN1, IPO9, HAUS1, FGB, ZDHHC17, CTBP1, RPL28, YPEL3, XPO6, PSME3IP1, H3-3B, VTN, HSP90AA1, TP53INP1, CYP2C19, AKT1, PKNOX1, RPS27A, SZRD1, ANTKMT, UBAP1, STARD3, TKT, LECT2, CNIH3, ZFP91, AKR1C3, RNF8, PATJ, DEPP1, ATP6V1G1, BTF3L4, BLOC1S1, SYNE1, HERPUD2, ROCK1, TSN, TMEM151B, THOC1, ARL6IP4, ATP5F1A, QDPR, ACSM1, TSFM, AP4B1, CYP4A11, JUP, TMEM47, TYW1, CYB5A, NOP53, SLC25A3, VAV3, PRELID1, PEMT, COQ9, HINT1, DDX3X, NGDN, DDIT3, FASTKD2, PHTF1, ODC1, PCYOX1, SNRK, EIPR1, SLC25A6, SUMO3, SOX9, MAGEE2, SULT1A2, MRPL51, PPP2R5A, NRP1, MYCBP2, SYNCRIP, MDH2, MAPK8IP2, HDHD2, SLC25A11, NDUFS5, TMEM222, APOBEC2, EXOSC1, CD164, MAGED1, NOSIP, PFDN6, NIF3L1, IFRD1, MTOR, HTATIP2, SYTL1, CCDC117, TTC3, SH3BGRL3, MSRB2, UGT2B17, SERPINI1, CHD4, SURF4, SMIM19, SFXN5, PPDPF, CCL16, SLC10A1, HMGCR, GPHRB, MLLT6, DNAJA3, PFN1, CACYBP, GHR, DDX46, SPAST, RBMS1, EEF1B2, CTR9, NQO2, RAB1B, SPTLC3, TRAPPC8, PPP1R1B, SLK, ADAMTS3, CLTCL1, VSNL1, PBLD, ASCC1, PPP2R3C, PSMD8, ID2, SLC27A2, UMPS, RBM25, NUDT3, UTP18, ACAA2, PGS1, PSMB7, GATC, FBH1, ABCA6, FCGRT, C12orf57, DNAJC9, AMPH, ACADS, YBX3, SEPTIN7, ATP5MC1, ZNF644, ZFAND2B, CRYM, CLTB, CCT3, MOG, MYO18B, BHMT2, FECH, ACOX2, MORF4L2, PSENEN, MRPS23, HBA2, NIPA2, TTBK1, SPOP, CHORDC1, SKP1, TOB1, RPS12, GSK3A, SEC24C, RND3, RGS14, AQP9, TM6SF2, WEE1, ATG12, NUTF2, SEC14L3, GLS2, RNASEK, STRBP, KLHL7, TM2D3, ATP1A1, DEPDC5, COQ3, GPKOW, PSMD12, NDEL1, FARS2, VCF1, SNX3, ATP2A2, SCD, DNAJB9, RACK1, LRAT, SP4, FHL1, SRPRA, BECN1, USF1, TYMS, F5, PRDX6, CD93, UXS1, ACTR1A, EXOSC2, COQ10B, CALD1, CTDSP1, RTRAF, FN1, COXFA4, UTRN, PYCR2, SUGT1, SFXN2, TMEM59, SDF2L1, INTS11, HMGCS2, CHI3L1, RAPGEF1, SET, FARSA, H4C9, GLI3, AKAP9, DCTN5, SEC11C, RBFOX3, TASOR2, ALDH9A1, SSBP1, MIER1, IPO13, TBCE, MEMO1, GBA3, ARPP19, ZNF354A, EFCAB7, RWDD3, CYP2D6, ATP8A2, MYOM2, TCF20, SETD7, CRYL1, ARL8B, DCXR, HSPE1, MED6, COPS7A, APOA2, COBL, XXYLT1, RABL3, UBQLN1, CLYBL, SMIM14, PDPK1, DYM, PPHLN1, FLII, TMEM14C, UGT2B11, STX12, ASPA, FAM3A, ARF1, ALB, THOC2, HSPH1, TAX1BP1, GARNL3, EMC8, ZNF207, EIF3G, AFM, AP2S1, KDM7A, ZFHX4, SYNC, CYP2B6, UGP2, ARL4A, NRAP, AMBP, MICU1, DCLK1, UBE2L3, LDHA, CHD2, PTMS, SHMT2, EIF4A2, SLC25A4, DNAJB6, NUDT22, TLE3, HIPK2, RMDN3, ADK, GSTT1, ITPA, SERINC3, ERG28, CCDC97, COMMD9, RRP15, CHCHD10, ZBTB48, CCDC92, SHANK2, ONECUT2, NCAPH2, FAR2, MCEE, UGT1A8, MLEC, RAB3A, CES1, RUNX1T1, FAM20B, STK11, DYNC1LI2, NAA50, ZC3H7B, EIF2AK1, EIF4E2, FDFT1, COPE, CCDC107, ANO10, SZT2, PSMB1, RHOG, IGBP1, HECTD4, GPD1, TMED10, GPI, TNNT2, TOMM20, CHD7, ELOVL5, PGAM2, RFC1, IFI30, CNDP2, FAM151B, CAMTA1, SGCB, COX8A, ZNF513, CCDC6, CLU, METAP2, RTN3, FTH1, ZSWIM7, PEX3, UBE2G2, KCNC1, SAT2, FIBP, PALM2AKAP2, PSMD9, SRPK2, RCL1, SNAPC2, MTUS1, RMND5A, ACOX1, SNF8, SUCLG1, TMCO1, SPATA7, TPT1, OLFML2B, PEX19, ITIH3, CTNNA1, VCAN, TBC1D5, NNT, SERPINA1, MEA1, SRSF4, EXTL2, TUBB4B, CEP15, RGS3, OGT, CCSER2, PIGF, CAT, ECHDC1, PLG, ISCA2, IARS2, MRPL48, SGK1, RBBP7, TBC1D9, SERPINA3, PPM1E, CGRRF1, HEXIM1, FSD2, STKLD1, GAPDH, CLCN3, IPO5, HNRNPA1, NIPSNAP2, TMEM50B, PLAAT3, GALK2, GNPAT, GOLT1A, IFRD2, ABHD6, ACVR2A, CROT, GPRC5B, SAT1, RNF111, MLF2, APRT, LRRFIP2, TMEM168, GTF2E2, AP3M2, LUM, CYP3A4, UGT2B4, LY6E, ALS2, MED29, AKR1C1, BTF3, ARG1, SSBP2, NDUFV3, RBIS, IDH2, BLMH, RANBP2, PGD, PXMP2, ACADVL, SLC22A1, HDHD3, HNRNPL

Column: 1471-2164-14-567-S2.xls-Sheet1-Gene
Caption: for most of the year; for example, 7–8 months in female Arctic ground squirrels [**2**]  Additional file 2: Table S2Meta-analysis results of differentially expressed genes during calorie restriction. The calorie restriction column is the mean of log2 fold-changes between calorie restriction and control in the meta-analysis  Click here for file
Genes (228): RPA1, RPL19, ARL6IP5, TIAL1, YME1L1, BAZ1B, PCP4L1, LPIN2, RPS3, DNAJC4, PSMB9, RPS16, RAB14, NUCLEOLIN, PCBD2, RRBP1, PIM1, MRPS25, PROC, EEF1A1, HINT1, ALDH2, PIP4K2A, TAT, ZFR, MED28, ELOVL6, SEC23B, AHSG, FKBP5, AEBP1, MAPRE1, RPL8, UQCRC1, S100A10, BNIP3, DDOST, EXT1, RPS18, UBE2D2, FIP1L1, RAB3IP, RPL10A, PDIA3, TRIM21, ANAPC11, PDIA6, WASHC3, RPS23, MBTD1, DNAJB11, CSRP3, UBE2D3, IDH2, NDUFV1, RPL10, MKRN1, RPL22L1, C9, RPS28, PSMB8, COMMD9, MACROH2A1, RPL13, SIN3B, GCLM, TM2D2, ZBTB16, LAPTM4A, SLC23A1, APOA5, LGALS1, MTMR9, CYB5B, JAK1, TXNIP, KLF9, CBX5, TUBB6, NDRG2, ESR1, EGR1, SUCLG1, NDEL1, TSC22D1, TMX2, SEMA4A, LGALS3BP, ADRB3, USP2, HNRNPH1, IRF9, ALAS2, CXXC1, UBXN4, SURF4, SMARCA4, WDR26, APOH, NUDT1, RSAD2, TNPO2, ACTB, RPS26, PCK1, CNN3, SAA2, COL15A1, LPIN1, ALCAM, ETF1, RPL6, CRELD2, SERINC3, IPO11, BET1, TSC2, AHCY, GNA14, CBR1, CYC1, ZNF292, PSMC2, ANTXR2, F2R, BCL2, ZBTB20, IGFBP2, ITGB5, RAB9A, DPP7, RPS4X, ZFP1, RRS1, FXYD5, MRPL21, SORBS1, RPL7, MYO5B, BAIAP2L1, CHMP4B, SUGP2, H1-2, RAB4A, THPO, SDHD, GHR, TOR1AIP2, LITAF, DTYMK, MAST3, GSTO1, HMGCS2, SLC37A4, ADAR, ATP5F1D, NDUFA13, DNAJC1, CSRP2, TDO2, GLRX, ACTG1, ST3GAL1, ZFTRAF1, ENPP1, PFKFB3, PCBP2, RPN1, IER2, HSD17B12, SLC35B1, KAT2B, DHRS7B, APOBEC1, IRGM, ANP32E, EIF1, POLB, EEF2, IFIT3, SERPINB9, FYRD1, MYH9, RACK1, TXN, CDO1, GOLIM4, CHCHD7, RPS15A, SEPTIN9, CCL25, ID2, FOS, OGA, PSMD14, GADD45A, RHOU, CLTA, VCL, USO1, ASF1A, NPM1, IFITM3, TBK1, CCNL2, DUS1L, SMOC1, LASP1, ATP6V1B2, FARS2, MAP1LC3B, IMP3, MANF, GBP1, ACOT1, MDH2, IGFBP4, VKORC1, IFIT1, USP18, SUN2, MDFIC, ANP32A, LAP3, IFI35, LEPR, ESRRA, CTSH
